Paper: PMC12715421
Gene lists read by software from the paper's tables and supplementary files (Rummagene). Names were converted to human gene symbols, whatever the organism studied; row order is not kept.

Column: DataSheet1.docx-1-Candidate_genes
Genes (5): NOTCH2 KDM6A CEP164 SMARCA2 CBL
